Paper: PMC13617544
Gene lists read by software from the paper's tables and supplementary files (Rummagene). Names were converted to human gene symbols, whatever the organism studied; row order is not kept.

Column: v1.xml-Table_2-Unnamed_0
Genes (18): ATM, BARD1, BRCA1, BRCA2, BRIP1, CDH1, CDK4, EPCAM, MLH1, MSH2, MSH6, PALB2, PMS2, PTEN, RAD51C, RAD51D, STK11, TP53
